Paper: PMC11790555
Source: Rummagene, which extracts columns of genes from supplementary tables. Genes are given as human symbols even where the study used another organism, and not in the table's order.

Column: DataSheet2.xls-表达量差异详情表-Gene_id
Genes (492): ACOT2, ACY1, ADAMTS5, ADAMTS6, ADAMTSL5, ADD2, AGTRAP, AK1, AKIRIN2, ALDH3B1, ALKBH7, AMH, AMTN, ANKHD1-EIF4EBP3, ANXA8, ANXA8L1, AOX1, AP2M1, AP2S1, APLN, AQP3, ARHGAP11A-SCG5, ARHGDIB, ARHGEF28, ARID5B, ARL4D, ARPC5L, ARRDC1, ASNS, ASPH, ASS1, ATOH8, ATP1B1, ATP6V0C, ATP6V0D1, AZIN1, B4GALT6, B9D2, BAX, BCL3, BEGAIN, BICD1, BLVRB, BMF, BMP4, BOK, BST2, BTG2, C18orf32, C1R, C1S, C1orf122, C1orf35, C2CD4C, C9orf40, CACFD1, CAPN15, CAPNS1, CARS1, CASTOR1, CAVIN3, CBX4, CCDC71, CCDC85A, CCDC85B, CCDC89, CCL2, CCNO, CCR10, CD151, CD163L1, CD55, CD81, CD82, CDIPT, CDKN1A, CDKN2A, CEBPB, CEBPD, CEBPG, CENPH, CFAP298, CFL1, CHAC1, CHST7, CLDN11, CLEC11A, CLEC2D, CLEC3B, CLTA, CNP, COG4, COL13A1, COMMD4, COMTD1, COX5B, CPTP, CST3, CTXN1, CXXC1, CXXC5, CYB561D2, DCLK1, DDRGK1, DDT, DDX39A, DEPP1, DES, DIO2, DLK2, DMAC2, DNPH1, DOCK4, DOHH, DOK4, DUSP10, DUSP2, DUT, DYNLRB1, ECH1, EDA2R, EDC3, EDF1, EFEMP1, EFEMP2, EFNA1, EIF4EBP1, EIF5B, ELOB, EMC6, EMP1, EPB41L3, EPG5, EPN1, ERGIC3, ESM1, ETFB, ETNK1, ETV5, EVA1A, EVA1B, EXOSC3, FAAP20, FBLN2, FBXL15, FBXL8, FCRLB, FIBP, FLOT2, FOS, FOSL1, FPR3, FRA10AC1, FUCA2, GADD45A, GALR2, GAR1, GARS1, GDAP1L1, GK5, GLIPR2, GNAI2, GNAS, GOLGA4, GPNMB, GPR108, GPR162, GPRC5B, GRHPR, GRIK4, GRIN3B, GRPR, GSN, GSTP1, GSTT2B, GSTZ1, GTPBP3, GUK1, H1-2, H2AC25, H2AX, H2BC12, H2BC21, H2BC5, H2BC8, H4C14, HAGHL, HDAC11, HECA, HELLS, HIC1, HIGD2A, HK2, HMCN1, HMGA2, HMOX1, HMX1, HMX3, HNRNPU, HOXA3, HOXB2, HOXB6, HOXC5, HRAS, HS1BP3, HSD17B10, HSPA1B, HSPA2, HTRA1, HYAL2, ID2, IER2, IER5L, IFI44L, IFITM1, IFITM3, IGFBP3, IGFBP6, IGIP, INHBE, INO80B, INSYN2B, IP6K3, IRF2BP1, IRF9, IRX3, IRX4, ITGA6, JDP2, JMJD8, JUN, JUND, KBTBD4, KCNG1, KIF26A, KIFC1, KISS1, KLF10, KLF2, KRT17, KRT8, KRTAP2-3, LAMTOR1, LBH, LIG1, LIMK2, LLGL2, LMAN1, LMAN2, LMNA, LOC114841035, LOC128706666, LOXL3, LOXL4, LPGAT1, LRFN1, LRFN3, LRFN4, LRIG3, LRRC56, LTB, LUC7L3, LY6K, MAB21L2, MAFF, MAP6D1, MAPK3, MARCHF4, MARCKSL1, MCM5, MED19, MED30, MEIS3, MESP2, MEST, METTL26, MEX3D, MFAP2, MFGE8, MGAT2, MGLL, MIF, MIS18A, MKX, MLST8, MMP1, MMP24, MNX1, MPLKIP, MPP2, MRPL41, MRPS26, MSX1, MYBL2, MYDGF, MZF1, NAT16, NDUFA11, NDUFAB1, NECTIN4, NETO1, NFKBIA, NFKBIB, NKX2-5, NME4, NOL7, NOTCH2NLA, NPAS2, NT5DC2, NUDT1, NXNL2, OCEL1, OXTR, PALM3, PAPOLG, PARP3, PC, PCDH10, PCDH18, PCDH7, PCDH9, PCSK1N, PDE1C, PDLIM2, PGAP3, PHLDA1, PHLDA3, PHPT1, PIK3R2, PKDCC, PLCB4, PLCXD2, PLD3, PLEKHH3, PLEKHO2, PNISR, POLR2E, POLR2L, PPDPF, PPID, PPP1CA, PPP1R16A, PQBP1, PRDM8, PRDX2, PRMT1, PRMT2, PRR7, PSAT1, PSKH1, PSMB9, PSPH, PTMA, PTMS, PTRH1, PUF60, QTRT1, RAB1B, RAB26, RAB5C, RAB7B, RBM14-RBM4, RBM42, RDH10, REX1BD, RFXANK, RHBDL3, RIMS4, RMI2, RNF126, RPL13, RPL28, RPL36A-HNRNPH2, RPS15, RPS6KA4, RRS1, RTN4RL2, RUNDC3A, S100A11, SAFB2, SAMD3, SAMD5, SAMD8, SAMHD1, SCAND1, SCG3, SCN4B, SDF2L1, SELENBP1, SEMA3C, SEMA5A, SFRP1, SFXN5, SGTA, SH3GL1, SHISA4, SIX4, SIX5, SLC1A5, SLC25A3, SLC25A39, SLC29A1, SLC33A2, SLC38A1, SLC4A2, SLIT3, SLX9, SMAD7, SMOC1, SNRNP25, SNRNP70, SNX15, SNX8, SOCS3, SOX18, SPARC, SPATA20, SRSF11, SSBP4, SSNA1, STC2, STOML1, SULF2, SULT2B1, SUN2, TAB1, TAGLN, TCEA2, TCTA, TGIF2-RAB5IF, THEM6, TIE1, TIMM13, TIMM17B, TK1, TMEM106A, TMEM121, TMEM205, TMEM52B, TMT1A, TNFRSF12A, TOMM40, TOP1, TP53I3, TPGS1, TRABD, TRADD, TRAF4, TRIB3, TRIM16, TRIP6, TRIR, TSPAN4, TTLL11, TWIST2, TXNIP, UBA52, UBA7, UBE2D2, UBE2S, UBXN2A, UCK1, ULBP1, UNC5B, USP5, VAMP5, VGF, VIM, VPS16, VPS18, VPS28, VTN, WNT5B, XBP1, YAP1, YARS1, YDJC, ZDHHC12, ZFC3H1, ZNF121, ZNF219, ZNF358, ZNF428, ZNF444, ZNF483, ZNF503, ZNF580, ZNF593, ZNF76, ZNF787, ZNF865, ZSCAN18

Column: DataSheet2.xls-表达量差异详情表-Gene_name
Genes (492): ACOT2, ACY1, ADAMTS5, ADAMTS6, ADAMTSL5, ADD2, AGTRAP, AK1, AKIRIN2, ALDH3B1, ALKBH7, AMH, AMTN, ANKHD1-EIF4EBP3, ANXA8, ANXA8L1, AOX1, AP2M1, AP2S1, APLN, AQP3, ARHGAP11A-SCG5, ARHGDIB, ARHGEF28, ARID5B, ARL4D, ARPC5L, ARRDC1, ASNS, ASPH, ASS1, ATOH8, ATP1B1, ATP6V0C, ATP6V0D1, AZIN1, B4GALT6, B9D2, BAX, BCL3, BEGAIN, BICD1, BLVRB, BMF, BMP4, BOK, BST2, BTG2, C18orf32, C1R, C1S, C1orf122, C1orf35, C2CD4C, C9orf40, CACFD1, CAPN15, CAPNS1, CARS1, CASTOR1, CAVIN3, CBX4, CCDC71, CCDC85A, CCDC85B, CCDC89, CCL2, CCNO, CCR10, CD151, CD163L1, CD55, CD81, CD82, CDIPT, CDKN1A, CDKN2A, CEBPB, CEBPD, CEBPG, CENPH, CFAP298, CFL1, CHAC1, CHST7, CLDN11, CLEC11A, CLEC2D, CLEC3B, CLTA, CNP, COG4, COL13A1, COMMD4, COMTD1, COX5B, CPTP, CST3, CTXN1, CXXC1, CXXC5, CYB561D2, DCLK1, DDRGK1, DDT, DDX39A, DEPP1, DES, DHFR, DIO2, DLK2, DMAC2, DNPH1, DOCK4, DOHH, DOK4, DUSP10, DUSP2, DUT, DYNLRB1, ECH1, EDA2R, EDC3, EDF1, EFEMP1, EFEMP2, EFNA1, EIF4EBP1, EIF5B, ELOB, EMC6, EMP1, EPB41L3, EPG5, EPN1, ERGIC3, ESM1, ETFB, ETNK1, ETV5, EVA1A, EVA1B, EXOSC3, FAAP20, FBLN2, FBXL15, FBXL8, FCRLB, FIBP, FLOT2, FOS, FOSL1, FPR3, FRA10AC1, FUCA2, GADD45A, GALR2, GAR1, GARS1, GDAP1L1, GK5, GLIPR2, GNAI2, GNAS, GOLGA4, GPNMB, GPR108, GPR162, GPRC5B, GRHPR, GRIK4, GRIN3B, GRPR, GSN, GSTP1, GSTT2B, GSTZ1, GTPBP3, GUK1, H1-2, H2AC25, H2AX, H2BC12, H2BC21, H2BC5, H2BC8, H4C14, HAGHL, HDAC11, HECA, HELLS, HIC1, HIGD2A, HK2, HMCN1, HMGA2, HMOX1, HMX1, HMX3, HNRNPU, HOXA3, HOXB2, HOXB6, HOXC5, HRAS, HS1BP3, HSD17B10, HSPA1B, HSPA2, HTRA1, HYAL2, ID2, IER2, IER5L, IFI44L, IFITM1, IFITM3, IGFBP3, IGFBP6, IGIP, INHBE, INO80B, INSYN2B, IP6K3, IRF2BP1, IRF9, IRX3, IRX4, ITGA6, JDP2, JMJD8, JUN, JUND, KBTBD4, KCNG1, KIF26A, KIFC1, KISS1, KLF10, KLF2, KRT17, KRT8, KRTAP2-3, LAMTOR1, LBH, LIG1, LIMK2, LLGL2, LMAN1, LMAN2, LMNA, LOXL3, LOXL4, LPGAT1, LRFN1, LRFN3, LRFN4, LRIG3, LRRC56, LTB, LUC7L3, LY6K, MAB21L2, MAFF, MAP6D1, MAPK3, MARCHF4, MARCKSL1, MCM5, MED19, MED30, MEIS3, MESP2, MEST, METTL26, MEX3D, MFAP2, MFGE8, MGAT2, MGLL, MIF, MIS18A, MKKS, MKX, MLST8, MMP1, MMP24, MNX1, MPLKIP, MPP2, MRPL41, MRPS26, MSX1, MYBL2, MYDGF, MZF1, NAT16, NDUFA11, NDUFAB1, NECTIN4, NETO1, NFKBIA, NFKBIB, NKX2-5, NME4, NOL7, NOTCH2NLA, NPAS2, NT5DC2, NUDT1, NXNL2, OCEL1, OXTR, PALM3, PAPOLG, PARP3, PC, PCDH10, PCDH18, PCDH7, PCDH9, PCSK1N, PDE1C, PDLIM2, PGAP3, PHLDA1, PHLDA3, PHPT1, PIK3R2, PKDCC, PLCB4, PLCXD2, PLD3, PLEKHH3, PLEKHO2, PNISR, POLR2E, POLR2L, PPDPF, PPID, PPP1CA, PPP1R16A, PQBP1, PRDM8, PRDX2, PRMT1, PRMT2, PRR7, PSAT1, PSKH1, PSMB9, PSPH, PTMA, PTMS, PTRH1, PUF60, QTRT1, RAB1B, RAB26, RAB5C, RAB7B, RBM14-RBM4, RBM42, RDH10, REX1BD, RFXANK, RHBDL3, RIMS4, RMI2, RNF126, RPL13, RPL28, RPL36A-HNRNPH2, RPS15, RPS6KA4, RRS1, RTN4RL2, RUNDC3A, S100A11, SAFB2, SAMD3, SAMD5, SAMD8, SAMHD1, SCAND1, SCG3, SCN4B, SDF2L1, SELENBP1, SEMA3C, SEMA5A, SFRP1, SFXN5, SGTA, SH3GL1, SHISA4, SIX4, SIX5, SLC1A5, SLC25A3, SLC25A39, SLC29A1, SLC33A2, SLC38A1, SLC4A2, SLIT3, SLX9, SMAD7, SMOC1, SNRNP25, SNRNP70, SNX15, SNX8, SOCS3, SOX18, SPARC, SPATA20, SRSF11, SSBP4, SSNA1, STC2, STOML1, SULF2, SULT2B1, SUN2, TAB1, TAGLN, TCEA2, TCTA, TGIF2-RAB5IF, THEM6, TIE1, TIMM13, TIMM17B, TK1, TMEM106A, TMEM121, TMEM205, TMEM52B, TMT1A, TNFRSF12A, TOMM40, TOP1, TP53I3, TPGS1, TRABD, TRADD, TRAF4, TRIB3, TRIM16, TRIP6, TRIR, TSPAN4, TTLL11, TWIST2, TXNIP, UBA52, UBA7, UBE2D2, UBE2S, UBXN2A, UCK1, ULBP1, UNC5B, USP5, VAMP5, VGF, VIM, VPS16, VPS18, VPS28, VTN, WNT5B, XBP1, YAP1, YARS1, YDJC, ZDHHC12, ZFC3H1, ZNF121, ZNF219, ZNF358, ZNF428, ZNF444, ZNF483, ZNF503, ZNF580, ZNF593, ZNF76, ZNF787, ZNF865, ZSCAN18
